Paper: PMC5701091
Source: Rummagene, which extracts columns of genes from supplementary tables. Genes are given as human symbols even where the study used another organism, and not in the table's order.

Column: onc2017246x4.xlsx-Tabelle1-Overlapping_genes
Caption: Click here for additional data file
Genes (8): ACVRL1 ADAMTSL3 ANKRD1 APOBR AREG BDKRB2 BMPER COL6A1

Column: onc2017246x4.xlsx-Tabelle1-Unnamed_9
Caption: Click here for additional data file
Genes (13): ANKRD1 APOBEC1 AREG ATP6V1B1 BDKRB2 BMPER CD80 COL4A6 COL6A2 CSF2 CTSK EDN1 FBLN5

Column: onc2017246x4.xlsx-Tabelle1-Unnamed_10
Caption: Click here for additional data file
Genes (18): APOBEC1 AREG ATOH8 BDKRB2 BMPER CARD14 CHST11 COL4A6 COL6A1 COL9A1 CRCT1 CSF2 EDN1 EFNA3 FST GPX1 HMCN2 MMP9

Column: onc2017246x4.xlsx-Tabelle1-Unnamed_11
Caption: Click here for additional data file
Genes (18): ASS1 ATOH8 BMPER CARD14 CD80 CDKN1A COL4A6 COL6A2 COL9A3 CSF2 CTSK EFNA3 GAP43 GDF1 HGF MMRN2 NTNG2 PLAU

Column: onc2017246x4.xlsx-Tabelle1-Unnamed_12
Caption: Click here for additional data file
Genes (19): ATP6V1B1 BDKRB2 CD80 CDKN1A CHST11 COL4A6 COL6A1 COL8A1 CSF2 CTH EDA2R EDN1 FST GAP43 GPX1 HGF HRH1 NTNG2 SERPINB2

Column: onc2017246x4.xlsx-Tabelle1-Unnamed_13
Caption: Click here for additional data file
Genes (17): CARD14 CD80 CHST11 COL6A2 COL8A1 COL9A1 CSF2 CTH CTSK EDN1 FST GDF1 GPX1 HGF IL36G INPP5D SERPINI1

Column: onc2017246x4.xlsx-Tabelle1-Unnamed_14
Caption: Click here for additional data file
Genes (13): C1QTNF12 CD80 CDKN1A COL6A1 COL8A1 COL9A3 CTH EDN1 GPR87 HGF HRH1 ITGA2 NGF

Column: onc2017246x4.xlsx-Tabelle1-Unnamed_15
Caption: Click here for additional data file
Genes (15): CHST11 COL6A1 COL8A1 COL9A1 CTSK EDN1 F5 FBLN5 FST HRH1 IL13RA2 IL36G INPP5D ITGB2 PPBP

Column: onc2017246x4.xlsx-Tabelle1-Unnamed_16
Caption: Click here for additional data file
Genes (15): C1QTNF12 COL9A1 COL9A3 CSF2 EDA2R GDF1 GDPD5 GPX1 HMCN2 IL36G INPP5D ITGA2 ITGB7 MMP9 S100A7A

Column: onc2017246x4.xlsx-Tabelle1-Unnamed_17
Caption: Click here for additional data file
Genes (13): CRCT1 CSF2 CTH EDN1 FBLN5 GPX1 HGF ITGA2 ITGB2 MMP9 MMRN2 NGF S100A8

Column: onc2017246x4.xlsx-Tabelle1-Unnamed_18
Caption: Click here for additional data file
Genes (15): CSGALNACT1 CTSK EDA2R FAM110C GDF1 GML HGF HMGA2 HRH1 ITGB2 ITGB7 MMP9 NTNG2 PLAU S100A9

Column: onc2017246x4.xlsx-Tabelle1-Unnamed_19
Caption: Click here for additional data file
Genes (14): C1QTNF12 EDA2R EDN1 FBLN5 GPX1 HGF HMGA2 IKBKE INPP5D ITGB7 KCNH2 PLAU PPBP WNT7A

Column: onc2017246x4.xlsx-Tabelle1-Unnamed_20
Caption: Click here for additional data file
Genes (11): EDN1 FST GDF1 HGF IL13RA2 INPP5D ITGA2 MMP9 PROCR PRRG4 S100A7A

Column: onc2017246x4.xlsx-Tabelle1-Unnamed_21
Caption: Click here for additional data file
Genes (13): GAP43 GDF1 GPX1 HGF HMGA2 IL36G INPP5D ITGB2 MMP9 MRC1 NGF PTK6 S100A8

Column: onc2017246x4.xlsx-Tabelle1-Unnamed_22
Caption: Click here for additional data file
Genes (11): GPX1 HGF HRH1 INPP5D LRRC4C MMP9 MYCN NOD2 PLAU S100A8 S100A9

Column: onc2017246x4.xlsx-Tabelle1-Unnamed_23
Caption: Click here for additional data file
Genes (11): GSTA2 HMCN2 HMGA2 IL13RA2 ITGA2 MMP9 NGF PGLYRP4 PPBP S100A9 SERPINB2

Column: onc2017246x4.xlsx-Tabelle1-Unnamed_24
Caption: Click here for additional data file
Genes (11): HGF IKBKE IL36G MMRN2 MYCN NOD2 PLA2G7 PROCR SERPINI1 SLC7A11 THBD

Column: onc2017246x4.xlsx-Tabelle1-Unnamed_25
Caption: Click here for additional data file
Genes (12): HMGA2 INPP5D ITGA2 MMP9 NOD2 NUCB2 PLAU PTK6 RAPGEF3 SNAI2 WNT7A XDH

Column: onc2017246x4.xlsx-Tabelle1-Unnamed_26
Caption: Click here for additional data file
Genes (10): ITGA2 ITGB2 MMRN2 PLA2G7 PLAU PRICKLE1 PTK6 ROBO3 S100A8 STYK1

Column: onc2017246x4.xlsx-Tabelle1-Unnamed_27
Caption: Click here for additional data file
Genes (10): ITGB2 LRRC4C NGF PLAU PPBP PTK6 RAPGEF3 S100A8 S100A9 THBD

Column: onc2017246x4.xlsx-Tabelle1-Unnamed_28
Caption: Click here for additional data file
Genes (9): MMP9 MRC1 NTNG2 PPBP PTK6 RTN4R S100A9 SERPINB2 TNFRSF11A

Column: onc2017246x4.xlsx-Tabelle1-Unnamed_29
Caption: Click here for additional data file
Genes (10): MYCN NGF PLAU S100A8 SERPINB2 SESN2 SLC7A11 SNAI2 THBD WNT7A

Column: onc2017246x4.xlsx-Tabelle1-Unnamed_30
Caption: Click here for additional data file
Genes (7): NOD2 PLAU PPBP S100A9 SNAI2 STYK1 TMBIM1

Column: onc2017246x4.xlsx-Tabelle1-Unnamed_31
Caption: Click here for additional data file
Genes (9): PGLYRP4 PLAU PRICKLE1 S100A7A SERPINB2 STOM STYK1 THBD TNFRSF11A

Column: onc2017246x4.xlsx-Tabelle1-Unnamed_32
Caption: Click here for additional data file
Genes (9): PLA2G7 PPBP PTK6 S100A8 SERPINI1 THBD TMBIM1 TP53INP1 WNT7A

Column: onc2017246x4.xlsx-Tabelle1-Unnamed_33
Caption: Click here for additional data file
Genes (9): PPBP PTK6 RAPGEF3 S100A9 STOM TNFRSF11A WNT7A XDH ZEB1

Column: onc2017246x4.xlsx-Tabelle1-Unnamed_34
Caption: Click here for additional data file
Genes (8): PTK6 RAPGEF3 SERPINB2 SLC7A11 THBD WNT7A XDH ZFPM2

Column: onc2017246x4.xlsx-Tabelle1-Unnamed_35
Caption: Click here for additional data file
Genes (8): RTN4R S100A8 SERPINI1 SNAI2 WNT7A XDH ZEB1 ZFPM2

Column: onc2017246x4.xlsx-Tabelle1-Unnamed_36
Caption: Click here for additional data file
Genes (6): S100A9 SNAI2 TBX6 WNT7A XDH ZMAT3
